Gene lists read by software from the paper's tables and supplementary files (Rummagene). Names were converted to human gene symbols, whatever the organism studied; row order is not kept.

Genes (58): ADGRF1 ASPRV1 BMP6 CALML5 CD19 CD27 CD79A CEACAM1 CPNE5 CXCL1 CXCL14 DSC2 EAF2 ELOVL4 FCRLA FKBP11 FMO1 GDF15 GNG7 HLA-DOB IGLL1 IRF4 JCHAIN KRT10 KRT16 KRT3 KRTDAP LAX1 LGALS7 MAP2 MEI1 MME NEFM PDE9A PIM2 PLAC8 PLAT POF1B POU2AF1 PTP4A3 QPRT SCAMP5 SEL1L SH3GL3 SLAMF7 SLC38A10 SLURP1 SPRR2G SSR4 ST6GAL1 TENT5C TMEM176A TPPP3 TXNDC11 TXNDC5 VSIG8 XBP1 ZBP1
Column: jpis-51-18-s001.xls-jpis-51-18-s001-Supplementary_Table_1_The_overlapping_differentially_expressed_genes_between_cohorts_1_and_2
Caption: 1 and 2, respectively (Figure 3). The overlapping DEGs are listed in detail in **Supplementary Table 1**  Supplementary Table 1The overlapping differentially expressed genes between cohorts 1 and 2

Paper: PMC7920837
